Paper: PMC4662933
Gene lists read by software from the paper's tables and supplementary files (Rummagene). Names were converted to human gene symbols, whatever the organism studied; row order is not kept.

Column: v1.xml-Table_1-Primers
Genes (8): BDNF DLG4 GAPDH GFAP ICAM1 MMP2 MMP9 SNAP25
